Source: Rummagene, which extracts columns of genes from supplementary tables. Genes are given as human symbols even where the study used another organism, and not in the table's order.

Genes (1089): AAR2, AATF, ABCA13, ABCB1, ABCC1, ABHD16B, ABT1, ACACA, ACAP3, ACTN4, ACTR3, ACVR1B, ACVR2A, ADAM9, ADCY1, ADIPOR1, ADM, AGBL4, AGPAT5, AHNAK, AHNAK2, AIMP1, AKAP12, AKAP8L, AKAP9, ALDH3A2, ALDOB, ALKBH7, ALOX5AP, ALPK1, ALS2, AMBP, AMFR, ANKH, ANKRD12, ANKRD35, ANKRD37, ANKRD52, ANKS1A, ANXA11, AP2B1, AP3B1, APC, APCDD1L, API5, APMAP, APOB, APOBEC3G, APPL2, APRT, AQR, ARAP1, ARB2A, AREL1, ARFGEF2, ARGLU1, ARHGAP32, ARHGEF18, ARHGEF2, ARID2, ARID5B, ARIH2, ARL2, ARL6IP1, ARPC1A, ARRB2, ARSK, ARTN, ASIC1, ASL, ASNSD1, ASXL2, ATE1, ATG10, ATG13, ATG2A, ATM, ATP10D, ATP12A, ATP2B1, ATP5PF, ATP8A1, ATR, ATXN2, B4GALNT3, BACE1, BBS1, BBS2, BBS9, BBX, BCAS1, BCL11B, BCL2L11, BCL9L, BCLAF1, BCR, BEX5, BIRC6, BLTP2, BRAF, BRAT1, BRD10, BRD4, BTBD10, BTBD18, BTNL8, C1S, C21orf58, C22orf42, C2CD2, C5, C8orf58, C9orf72, CA9, CACNB3, CALCR, CAMSAP1, CAMSAP3, CAPN1, CAPN15, CAPN6, CARD11, CASP1, CASP8, CBFA2T2, CCAR2, CCDC102A, CCDC146, CCDC150, CCDC167, CCNC, CCNL2, CCNYL1, CCP110, CD164, CDC25A, CDC42BPA, CDC42EP3, CDCA3, CDCA7L, CDIN1, CDK5RAP2, CDKN2A, CEBPZ, CELF1, CENPF, CEP192, CEP295, CEP350, CEP43, CEP57, CERK, CES2, CFAP36, CFAP44, CHAMP1, CHD4, CHD6, CHD9, CHERP, CHPF, CHTF18, CIRSR, CLK3, CLPB, CNPY3, COBLL1, COIL, COL16A1, COL27A1, COL4A5, COL7A1, COLGALT1, COP1, COPA, COPS2, CORO1B, COX5A, CPEB2, CPSF6, CPSF7, CRACDL, CRBN, CREB1, CREB3, CRIPT, CROT, CRP, CRYBG1, CRYBG3, CRYL1, CSE1L, CSNK1A1, CSNK1D, CSTF2, CTCF, CTNNB1, CTNND1, CTSD, CTTNBP2, CUL3, CUX1, CXCL2, CYFIP1, CYRIB, CYTH2, CYTIP, DACH1, DACT2, DAG1, DCAF13, DCAF15, DCAF4L2, DCBLD1, DCST1, DCTN1, DCTN5, DCTN6, DDAH2, DDX21, DDX27, DDX60, DDX60L, DENND1B, DENND2B, DENND3, DENND5A, DERA, DGAT2, DHTKD1, DHX15, DHX30, DIAPH3, DIPK1A, DIXDC1, DLAT, DLG1, DLGAP4, DLGAP5, DLL4, DMTF1, DMXL1, DMXL2, DNAAF9, DNAH1, DNAH7, DNAJA1, DNAJB12, DNAJC13, DNHD1, DNM1, DNMT3A, DNTTIP2, DOCK1, DOP1A, DPP3, DPY19L3, DSG3, DST, DUOX2, DUS4L, DUSP8, DYNC1H1, DYSF, DZIP1L, ECI2, EDEM3, EEF1G, EEIG1, EGFR, EHBP1, EHMT1, EIF1AD, EIF2AK1, EIF2S1, EIF4A2, EIF4ENIF1, ELAC2, ELF3, ELL, ELOVL1, ELP5, EMID1, EPN1, EPN2, ERC1, ERCC6, ESCO1, ESRRA, ETF1, ETFA, ETNK1, ETV5, EVI5, EXOC6B, EXT2, EZH2, FAM107B, FAM110A, FAM171A1, FAM219A, FAM90A1, FANCM, FAT1, FAXC, FBL, FBRSL1, FBXL14, FBXL8, FBXW7, FDXR, FGD4, FHIP2A, FKBP15, FKBP3, FLCN, FLII, FLNC, FLYWCH1, FN1, FNDC3A, FNDC3B, FOXJ3, FOXK2, FOXO3, FOXP4, FUCA1, G2E3, GAB2, GALNT16, GAS2L3, GASK1B, GCA, GCFC2, GCLC, GDF11, GFPT1, GGCX, GGT1, GIGYF1, GMPPB, GOLGA2, GOLGA4, GOLGA8A, GOLGB1, GOLM2, GOLPH3, GPATCH2, GPD1L, GPHN, GPR143, GRHL3, GRK6, GSTA1, GTF2F1, GTF3C1, GTF3C3, GTF3C5, GTPBP10, GUCD1, GUK1, GULP1, GXYLT2, H2AC8, H2BC5, H2BC6, H3-3B, HACE1, HACL2, HDAC7, HEATR1, HEATR5B, HELZ, HERC1, HERC2, HERC5, HGSNAT, HHIP, HIRA, HIVEP2, HK1, HK2, HLA-DRB1, HMBOX1, HMGCR, HNRNPAB, HNRNPC, HOMER1, HOMER3, HOXB5, HOXB8, HOXC9, HPS1, HS6ST1, HSPA5, HSPG2, HSPH1, HTR4, HUWE1, HYOU1, IARS2, IER3, IFIT2, IFNAR1, IFNGR1, IFNLR1, IFRD1, IFT140, IFT88, IGF2BP3, IKBKB, IL1B, INAVA, INF2, ING3, INPP5K, INTS1, INTS15, INTS5, IP6K2, IQGAP2, IRF7, ITCH, ITFG1, ITFG2, ITGB4, ITIH1, ITPR2, ITSN1, JAG2, JMJD1C, JMJD7, JUN, KANSL2, KARS1, KATNIP, KCNAB2, KCNH2, KCNN3, KCNN4, KCTD11, KCTD3, KDM1A, KDM2A, KDM3B, KDM5C, KEAP1, KHDRBS3, KIAA1671, KIF11, KIF15, KIF16B, KIF4B, KLF5, KLHL42, KMT2E, KNOP1, KPNA5, KPNA7, KRAS, KRIT1, KRT15, LAMA2, LAMA3, LARP1, LARP7, LDB1, LEFTY1, LIFR, LIMA1, LIMCH1, LIX1L, LMAN1, LMAN2, LMTK2, LRCH1, LRFN4, LRIG2, LRIG3, LRP10, LRRC31, LRRFIP1, LTAP1, LYPLAL1, MACF1, MAGI1, MALRD1, MAN2C1, MAP3K12, MAP3K2, MAP3K4, MAP4K2, MAP4K4, MAPKAPK2, MARCHF6, MARK1, MAST3, MATN2, MBD1, MBTPS1, MCM7, MDK, MED12L, MED13, MED13L, MEF2D, MEN1, MEP1A, MET, METRNL, MFSD11, MFSD8, MGA, MID2, MIIP, MIPEP, MKI67, MOGAT3, MPDU1, MPZL2, MRPL51, MRPS23, MRPS28, MRPS35, MRTFA, MSANTD1, MSC, MSH6, MST1, MTARC2, MTMR14, MTMR3, MTOR, MUC12, MUC17, MUC5B, MXRA5, MYBL2, MYC, MYH7B, MYH9, MYLK, MYO1C, MYO5B, NAA15, NAA35, NADSYN1, NAGS, NALCN, NAP1L4, NAV2, NBAS, NBEA, NBEAL1, NBPF8, NCAPH, NCKAP5L, NDRG3, NDUFS4, NDUFV1, NEK11, NEK5, NEMF, NF2, NFATC3, NFATC4, NFE2L2, NFIX, NFXL1, NHERF1, NHSL1, NIPBL, NIPSNAP2, NISCH, NLRP12, NLRP4, NOD1, NPLOC4, NR4A2, NSD3, NSUN3, NSUN6, NTMT1, NUDT5, NUDT7, NUMB, NUP107, NUP98, OAS3, OBSCN, OCIAD2, OGFR, OPTN, ORC3, OSBP, OSBPL5, OTUD3, PABIR1, PADI3, PAK1IP1, PAK4, PALMD, PARL, PARP4, PATL1, PAXX, PCBP1, PCBP2, PCDH19, PCDHA3, PCDHAC2, PCDHB12, PCDHB13, PCDHGB2, PCF11, PCGF3, PCID2, PCNT, PCSK5, PCSK6, PCYT2, PDCD11, PDCD7, PDE1A, PDE9A, PDLIM5, PDPR, PDZD2, PEAK1, PECR, PEX1, PEX6, PFKFB3, PFKP, PGAM1, PGBD1, PHIP, PHLDB3, PHLPP1, PIAS4, PIEZO1, PIGN, PIGV, PIK3C2B, PIK3C3, PIK3CA, PIK3CB, PILRB, PKN2, PKP4, PLA2R1, PLAC8L1, PLCB3, PLCD3, PLCG2, PLEC, PLEKHG4, PLEKHG6, PLEKHH1, PLK2, PLPBP, PLSCR1, PLXNA2, PMEPA1, PMS1, PNKD, POLA1, POLA2, POLD1, POLE, POLR1A, POLR2A, POLR3D, POLR3G, POMGNT2, PON2, POP1, POR, POTEH, PPIG, PPIL2, PPL, PPM1F, PPP1R11, PPP2R3C, PPTC7, PPWD1, PRAG1, PRDM2, PRDM4, PRDM8, PRICKLE2, PRKCE, PRKCI, PRKRIP1, PRMT6, PRPF18, PSKH1, PSMA3, PSMC5, PSMD13, PSMD2, PTAR1, PTCD3, PTDSS1, PTER, PTP4A3, PTPRB, PTPRCAP, PTPRF, PTPRH, PTPRJ, PTPRM, PTPRN2, PYGO2, QRSL1, QSOX2, RAB21, RAB3B, RABGGTA, RABL6, RAC2, RAC3, RAD21, RAI14, RALGAPA2, RALGPS1, RANBP2, RAP1GDS1, RASA1, RASD2, RASSF9, RBFA, RBL1, RBL2, RBM12, RBM18, RBM27, RBM28, RBM41, RCBTB2, RCC2, RECQL5, REPIN1, RFX1, RHBDF1, RHOC, RHOT2, RHPN2, RIBC2, RILPL1, RIMBP3, RIMS2, RIN3, RNF10, RNF130, RNF167, RNF213, RNF43, RNGTT, RNPC3, ROBO2, ROCK1, ROCK2, RPAP1, RPL11, RPL12, RPL14, RPL19, RPL29, RPN2, RPS21, RPS3, RPS6KL1, RRBP1, RSPH3, RTTN, RUNDC1, RUSF1, RYR2, S1PR4, SACK1D, SACK1G, SAMHD1, SATB2, SBSPON, SCAND1, SCFD2, SDCCAG8, SEC23B, SEC24D, SELENBP1, SEMA7A, SENP2, SENP3, SERPINA4, SETD2, SETD3, SETD5, SETD7, SETX, SF3A1, SF3B2, SFMBT1, SFXN2, SHANK2, SHC3, SHKBP1, SHROOM1, SHROOM4, SIDT2, SIN3A, SIPA1, SIPA1L1, SIRT5, SKIC2, SKP2, SLC11A1, SLC12A7, SLC12A9, SLC16A11, SLC22A1, SLC22A15, SLC26A1, SLC2A3, SLC35B3, SLC35E1, SLC35F5, SLC37A3, SLC39A1, SLC39A9, SLC4A2, SLC7A2, SLC7A9, SLC8A1, SLC9D1, SLFN14, SLX9, SMAD6, SMARCA2, SMC4, SMCHD1, SMURF1, SMYD3, SNED1, SNF8, SNX2, SNX29, SORL1, SOS1, SOX9, SPATS2L, SPECC1, SPG11, SPG7, SPTBN4, SRCAP, SRCIN1, SRD5A3, SRPX2, SRSF11, SSC5D, SSH2, ST7L, STAG1, STAMBPL1, STAT2, STAT5B, STEAP3, STK3, STOM, STS, STX18, STYXL1, SUGP2, SULT1E1, SUMF1, SUMF2, SUN1, SUPT7L, SURF4, SVIL, SYDE1, SYDE2, SYK, SYMPK, SYNCRIP, SYNE2, SYNGR2, SZT2, TACC2, TAOK2, TARBP1, TARS3, TAX1BP1, TBC1D10B, TBC1D5, TBCK, TBX15, TBX3, TCF25, TCF3, TCF7L2, TCP11L2, TDRKH, TERF1, TET2, TEX29, TFE3, TFPI2, TFRC, TGFB1I1, TGFBR1, TGS1, THUMPD2, TJP2, TJP3, TLN2, TLR3, TM9SF1, TMBIM4, TMCC1, TMEM131L, TMEM160, TMEM181, TMEM216, TMEM259, TMEM63B, TMEM69, TMEM81, TMPRSS4, TMTC2, TMUB1, TMX1, TMX4, TNFSF13B, TNK1, TNRC6B, TNS1, TOP2B, TOPBP1, TP53, TPCN1, TPT1, TRABD, TRAK2, TRAPPC9, TRIM26, TRIM28, TRIM66, TRIM8, TRIO, TRIP12, TRMT1, TRPC4AP, TRPM2, TSHZ1, TSPAN12, TTBK2, TTC13, TTC14, TTC17, TTC21B, TTC39C, TTN, TUBGCP2, TXNL1, TXNRD2, TYK2, TYMS, U2AF1, UBA2, UBAP2L, UBE3C, UBR3, UCP2, UGCG, UGGT1, UGT8, ULK2, URGCP, USP13, USP33, USP39, USP40, UTP23, UVRAG, VAC14, VCL, VIM, VIPR1, VPS13A, VPS13C, VPS13D, VPS35, VPS41, VSIG10L, VTA1, WARS2, WASHC3, WBP4, WDFY1, WDFY3, WDR18, WDR3, WDR37, WDR4, WDR47, WDR59, WDR7, WDR75, WIPI1, WNK2, WRAP73, WRNIP1, WSB1, WWC1, WWOX, XAB2, XAF1, XKR9, XRN2, XRRA1, XYLT1, YBX2, YBX3, YIPF5, YTHDF2, ZBED4, ZBED5, ZBED6, ZBTB2, ZBTB38, ZC3H15, ZC3H4, ZDBF2, ZFP36L2, ZFTRAF1, ZFYVE16, ZFYVE27, ZHX3, ZKSCAN3, ZMYM4, ZNF107, ZNF114, ZNF134, ZNF197, ZNF211, ZNF215, ZNF225, ZNF236, ZNF253, ZNF268, ZNF273, ZNF292, ZNF33A, ZNF350, ZNF407, ZNF408, ZNF420, ZNF429, ZNF486, ZNF497, ZNF516, ZNF532, ZNF57, ZNF587B, ZNF592, ZNF638, ZNF679, ZNF687, ZNF692, ZNF700, ZNF707, ZNF75A, ZNF768, ZNF780B, ZNF79, ZNF799, ZNF814, ZNF827, ZNF830, ZNF879, ZNF90, ZNRF3, ZRANB2, ZRANB3, ZW10, ZWILCH
Column: mmc5.xlsx-Sheet_1-Unnamed_13
Caption: and 1,298 peptides that were not recognized. We named this dataset the NCI dataset (**Table S6**)  Table S6. Complete NCI neoantigen dataset, related to Table 2

Paper: PMC8806398
